Paper: PMC11026735
Source: Rummagene, which extracts columns of genes from supplementary tables. Genes are given as human symbols even where the study used another organism, and not in the table's order.

Column: main.nxml-Table_4-Primers_used_for_qPCR
Genes (16): MMP9, GAPDH, CPT1A, CD36, LIPE, LIPA, IL1B, ICAM1, CAT, ACAD10, MGLL, ACTB, IL17A, PNPLA2, HADHA, SOD2
